Paper: PMC5903568
Source: Rummagene, which extracts columns of genes from supplementary tables. Genes are given as human symbols even where the study used another organism, and not in the table's order.

Column: v1.xml-Table_1-Gene_Symbol
Genes (14): ADAMTS2, ALKBH7, ATP8A2, CALCB, CERK, CFTR, CYP1A1, ESM1, GLYATL2, OR4C13, PPP1R3G, SFRP2, TMEM200C, TPM1
